Paper: PMC12380978
Gene lists read by software from the paper's tables and supplementary files (Rummagene). Names were converted to human gene symbols, whatever the organism studied; row order is not kept.

Column: 12032_2025_2996_MOESM1_ESM.xlsx-Sheet1-Unnamed_1
Genes (225): AURKA, NPY1R, CDK6, METAP1, TNF, ESR1, DSTYK, MAPK11, FGFR3, PDE4B, ADAM17, HIPK3, EPHA6, AURKC, AAK1, BIRC3, PSEN2, CA12, PHKG1, IDH1, SLC8A1, F10, CCND3, PDGFRA, SHH, PHKG2, PRKCI, BMP2K, PRP4K, MELK, MAP2K6, ABL1, HRH3, PDGFRB, NOS1, PRMT1, HCK, PRKD1, RPS6KA1, HTR1B, MAP3K6, CTSC, BRD4, CDK2, FLT3, RPS6KA2, HLA-DRB1, PIK3CG, PTGER1, CCNE1, HTR1D, GSK3B, AURKB, FGFR1, S1PR1, MAP3K13, APH1A, PIK3CA, AHCY, KDM1A, PRMT6, APH1B, PRCP, TLR7, ELANE, PDE7A, KCNH2, CCR4, CA9, MAP2K4, LTA4H, CCNB1, CDK4, AKT2, SRPK1, CCNE2, GRK7, CDK9, GSK3A, BACE1, JAK3, PSMB5, HDAC1, DPP9, WEE1, LSS, AVPR1A, PRMT8, PRKCE, TERT, PSMB1, CAPN1, CCNT1, PLK4, MCHR1, ABL2, RPS6KA4, UTS2R, RPS6KA3, HSP90AA1, MDM2, PSEN1, CARM1, HIF1A, DAPK3, PRKCB, AVPR1B, CHRM1, STK16, PSMB2, CYP26A1, SMYD3, ROCK2, PRKD2, MAP3K12, HIPK2, INCENP, NAMPT, HTR2C, AVPR2, CCR1, GHSR, EPHA5, DAPK2, TGFBR1, GRK2, ADRB2, L3MBTL3, CCNB2, CCND1, ALK, OPRD1, NPM1, CTSS, CTSB, FAP, PSENEN, HPGDS, MAOB, FER, AOC3, PIM2, FRK, SBK1, PKN1, DRD1, CLK4, HTR6, MAP2K3, CTSK, PRKD3, PAK5, TGFBR2, PRKCD, CDK1, CHEK1, MC4R, FLT1, IKBKB, TNIK, EPHX2, NOS2, PARP1, IGF1R, MAPK1, IRAK1, STK4, CCR8, PAK6, TNKS, MAPKAPK2, HTR2B, STK10, NCSTN, SIGMAR1, CTSL, HRH4, RIPK3, CDK5, CCNB3, PDE4D, CACNA1B, CSF1R, P2RY12, STK17A, MARK2, BDKRB1, CHRM3, BDKRB2, PFKFB3, ERN1, EPHB2, MYLK, ESR2, F2, HDAC3, ADRB1, EPHA4, MAP2K2, GNRHR, IKBKE, CCNA2, PIK3CD, MAP2K1, CCNA1, STK17B, YES1, CCR2, PKN2, PDE11A, XIAP, FYN, CCND2, PRKAA1, MAP3K15, PLK3, PRKAA2, NUAK1, PIM1, DAPK1, BIRC2, PDE10A, HSD11B1, CDK5R1, HTR5A
